Paper: PMC6824304
Source: Rummagene, which extracts columns of genes from supplementary tables. Genes are given as human symbols even where the study used another organism, and not in the table's order.

Column: jciinsight-4-124859-s078.xlsx-Con_EAT_v_SAT-Gene_Symbol
Caption: Supplemental Table 1
Genes (556): TNN, SYNPO2, QSOX1, KCNT2, PAMR1, SEMA3G, IGFBP4, KLB, EPB41L4B, IL1R1, BNC1, SLC14A2, POF1B, PYGB, LSAMP, TCF21, ADGRB3, ITLN1, GDF10, STARD5, DHRS11, NOVA1, GYS2, PKHD1L1, GPC4, GLT8D2, SLCO2B1, DGAT1, OLFML1, WDR17, BMP3, KRT7, CADM2, SBSPON, LRRN3, PDE3A, PLTP, FITM2, JUN, GATM, KCND2, CSN1S1, GLDN, CCDC3, ALDH1A2, TIMD4, NDRG4, CDCA7L, PFKFB1, COLEC12, DAPK1, NMNAT2, MMP16, NRCAM, GNAI1, ASPNAT, RERGL, XG, TGM2, PDZRN3, MME, LAIR1, DEPP1, GPATCH11, TNFSF13B, TMEM100, DKK2, TSPAN13, PTGFRN, TFPI, PPL, ACOT13, FADS3, MEIS2, PDE4D, KLK11, MT1A, SLC4A4, C3, MOXD1, EPGN, SLC7A10, UPK1B, CXADR, HECW2, TNC, C1QTNF9, CDKN2B, PCSK6, HOXA9, CGNL1, FASN, WT1, IL7, KLF4, SYT4, PLOD2, ACSF2, THSD7B, SERPINE2, FHIP1A, AIG1, MLIP, PEMT, HSD17B6, CDH20, TTN, CSRP2, RARB, LTBP1, TSPAN5, MRC2, UCP1, PLA2G5, NCAM2, MAOB, GPC3, SMOC2, LMO3, HEMGN, HSPA4L, C1QTNF9B, CDH19, CA1, NPY5R, ABCD2, MAP7D3, CYP26B1, GALNT15, CP, LEP, OSTN, IL33, MAPK10, RGCC, HBA2, SFRP4, MAOA, GPR160, DLAT, CFB, TFF3, MACIR, PDPN, NHSL1, CR1, SLC16A2, CLDN1, ANTXR2, IDO1, STK17B, HOXA6, GCLC, RGS22, ANK2, CFI, DISP1, CD300LG, ADRA2A, GCNT1, CD200, CNTNAP2, ADGRD1, C6, CXCL14, PCDH9, RHOJ, COL4A2, KIAA1217, TJP2, OSR2, CERS6, NPR3, NMT2, TLL1, ITGB8, PROX1, SLPI, TMEM98, ALPL, HOXA2, IL18, ARHGEF6, RBP7, AACS, TLR5, ABCB11, MUC16, TENT5A, UCP2, PRKCA, SLC16A9, FLRT3, HBD, KLHL4, CATSPERB, CA4, KCNN3, FRMD4B, APOB, GSDMB, PDE4B, FGD6, NAIP, CPXM2, CD36, TXNRD1, GNA14, FBLN1, MPZL2, SPAG17, CA3, PLEKHH2, GAS7, C7, SUSD1, EPCIP, HP, UGDH, JCHAIN, TBX5, SGCG, CRHBP, PARM1, PTGER2, NETO2, LAPTM4B, NR4A3, PSMD8, PDE1C, PDE7B, PYGL, RARRES1, MT1M, DEFB132, TULP4, UNC5C, MFAP5, FIBIN, STRADB, GHR, C1QB, ANGPTL1, ALDOC, MAN1C1, TMEM120B, EGR2, EYA1, CPNE5, ISM1, MGAT4C, MYRF, SLC5A3, TUBB1, GLIPR2, ANKS1B, SIM1, POSTN, SLC1A3, ELOVL5, FOXP2, THBS1, METTL24, TNMD, SPOCK2, ECHDC3, HOXA3, RTN1, MMRN1, PARD6B, TSPAN15, PAX3, ADK, PGM5, WNT11, VIPR2, TBX20, PLCB1, MSLN, NNAT, BCAT1, ANTXR1, IL2RA, SCN3A, SULT1C4, DSC3, ANPEP, HADH, GRK3, GNG2, ACAT1, MT1G, CRISPLD2, SAA1, SKAP2, SEMA3C, OSR1, BICC1, CPA4, TIMP1, MUSK, CLMN, HOXA4, IFI6, EGFL6, PCLO, PLK2, PTX3, LRRN4, PROS1, OLFML2B, UGP2, NOX4, PLAAT4, PRKCD, TBX3, ANGPTL7, FGL2, ALOX15, EZR, TMOD2, ST6GAL1, AGTR1, AZI2, MPP7, PRG4, ETV1, BCHE, GREB1L, PDZD2, CCL19, SIX1, ADAM12, CA13, ME1, KCNAB1, OLFML3, RRAGC, EMP1, ADAMTS18, NTRK2, SEMA3B, SFRP2, CPA3, ATP1B1, CD248, RBP1, BTNL9, DAAM1, IGFBP3, CHI3L2, SATB2, C16orf89, HIGD1A, CCL2, TBX15, ADAMTSL1, COL4A1, LRP2, FFAR4, FMO3, STAB2, MGP, TRIM55, PRRX1, LAMB1, CCND1, HOXA5, SLC28A3, FAIM2, GADD45B, NFASC, CD38, DGAT2, IER3, TMOD1, PLLP, CPXM1, SERPINA3, LRAT, BHMT2, ANO3, SCN7A, MYOC, GZMK, NRIP1, PI16, LRRC15, HSPB7, HGF, PLCXD3, MMD, IRS1, LIPE, SEL1L3, PCOLCE, CSF2RA, HSD17B13, ITGB3, MCAM, GPC6, PDE1A, GPM6A, C2, UPK3B, BAMBI, COL6A6, CLIC6, TRPS1, PTGER3, CHST15, PHLDB2, TSPAN6, SMPD3, PRXL2A, COLGALT2, SNX10, ADGRG6, TMEM176A, ABCA9, AFF2, AR, CACNA2D3, PMEPA1, FMO2, ART4, SAA2, ITGB4, TBX18, KRT19, RNF141, COL12A1, LPGAT1, PXDNL, ERBB4, CYP4B1, NEDD4L, PLD1, C1orf198, GXYLT2, AQP1, GYPA, BTBD6, SHMT1, OXCT1, GREM1, CYP1B1, LRRC1, PTPRZ1, ITIH5, FAT1, GATA6, IARS2, IGSF10, ATP1B2, PCDHB5, PDGFRL, EPDR1, PLA2G2A, FHOD3, OLFM2, DMRT2, PTPRS, FRAS1, PALMD, PLP1, STC1, LHCGR, TMEM108, PLAT, PTGIS, SLC40A1, CCL21, LY6E, ANK3, HOXC8, ORMDL3, PNMA2, ALDH4A1, HOXA7, MN1, WASF3, PDE8B, HOXC9, GUCY1A1, PPP1R1B, ARHGAP44, PTPRD, BAG2, ANOS1, HPR, GPLD1, LTBP4, SLC19A3, SESTD1, OSMR, TGM1, NPY1R, RSPO1, NRN1, DSG2, SLC38A1, GFPT2, OR51E1, DSP, NET1, SLC31A2, DOK6, PKNOX2, ACTG2, ALAS2, SULF1, CYSLTR2, CAV1, TWIST1, FLRT2, ZNF483, SPX, SLC39A8, RAB23, KRT8, HOXC5, LIMCH1, FZD3, PPBP, SCN4A, ACVR1C, ANKRD28, GATA4, ENPP2, PLIN4, GRID2, RELN, GLYAT, ZFHX4, HBB, COL4A4, PTN, ANGPT2, MCOLN3, COBLL1, CYP3A5, MAP1LC3C, THY1, RGS4, BGN, FERMT2, ACSM3, CPM, CSGALNACT1, CEP126, PLXDC1, ENPP1, GAS2L3, ROR2, FAM171B

Column: jciinsight-4-124859-s078.xlsx-Case_EAT_v_SAT-Unnamed_6
Caption: Supplemental Table 1
Genes (650): CEP126, TGM1, PRRX1, ANK3, UNC5C, ECHDC1, ACSM3, SERPINA3, F13A1, TIPARP, SCG5, SEMA4A, DBI, TXN, ARHGAP44, CPM, REEP1, PKHD1L1, B3GNT5, THY1, ANPEP, SLIT2, CCN1, MLIP, FGF14, SNAP25, SLCO2B1, NR5A2, ITGA11, CD300LG, WT1, SLPI, PDE7B, TMEM176B, AHNAK2, SNX10, TFPI, BNC1, DSC3, RARRES1, MME, COL5A2, APOLD1, LTBP4, PDE1C, ADAMTS18, RNF122, SCRG1, ATF3, TNFAIP6, OLFML2B, COL4A2, NAMPT, THBS1, TLL1, CSPG4, NPNT, SOCS3, MMRN1, BMP5, NEBL, NFASC, MLF1, TCF21, KRT18, CPXM1, PRR15L, SLC25A25, GDF5, CADM2, MPP7, SEMA3B, EGR1, COL12A1, NAV1, SLC38A1, SLC16A9, PAMR1, CSGALNACT1, ADCYAP1R1, SERPINB9, LSAMP, NNMT, GATA4, DPP6, SLC19A2, ABL2, ABCB4, NOVA1, HP, KLB, NNAT, SERTAD3, KIAA1217, TNC, LRRN4, CD109, RBP7, GLT8D2, CHL1, NOCT, SPX, HPGD, CPA3, FBLN5, TGM2, LXN, CRISPLD1, PLK2, TWIST1, GREB1L, ATF7IP2, HOXA7, COL3A1, CHST15, GLDN, PREPL, DRC11, CCNL1, SESTD1, TM4SF1, BNC2, C5AR1, CLEC4F, CNTNAP2, ALDH1A1, FLRT3, PPBP, C8orf34, NOX4, LHX9, RELN, SLC1A7, S100A8, ALDH1A2, GRHL1, ENPP1, EYA2, HPR, RGS22, F8, LTBP1, HECW2, TM7SF2, CGN, ADGRE3, ALX1, SEMA3G, RASGEF1B, ITLN1, SEMA3C, FAIM2, SPSB1, TMEM108, CRHBP, APOB, SPOCK2, LAIR1, SLC28A3, FERMT1, UPK3B, PCSK6, GGCX, KCTD1, NCR3LG1, HOXA3, THRSP, SCN4A, NDRG4, C1QTNF1, UGP2, ABCA9, SLC2A3, CLDN1, RND3, CFB, STAB2, AFF2, CD38, SEL1L3, COL4A3, FRAS1, C1QTNF9B, GPC4, RNF157, PFKM, AMPH, KCNJ15, PDE8B, DEPP1, GALNT15, CXCL2, ACVR1C, FGF9, EPGN, ITGB8, CCND1, ADAMTS1, GNG2, TSPAN5, MGP, MMP19, GZMK, WWC1, MACIR, TPRG1, ADAP2, MET, CAB39L, SMAD7, HOXC5, FEM1C, PHLDB2, TF, HBEGF, LRRN1, DSG2, TMEM88, HOMER2, SLC14A1, ELOVL6, AP1G2, ANGPTL1, MT1F, LRRFIP1, MUSK, COL6A6, SYNPO2, RARB, ETV1, CXCL14, CREB5, CASQ2, SULT1C4, RGCC, XG, ERRFI1, ALOX15, ZNF385B, ALDOC, GLIPR2, C1QTNF9, ANGPTL7, GNAI1, ROR2, LRP2, OR51E1, UAP1, SBSPON, ARHGEF6, TSKU, PI16, LRAT, ISM1, TIMP1, TMEM176A, CDKN2B, DSP, HAS2, MCL1, DAAM1, FAM171B, SUSD1, NRCAM, GRK3, SLC6A6, CPXM2, SLC16A2, NR4A2, PPP1R15A, BMP4, SPAG17, GREM1, ADRA2A, IL12RB2, EMB, DOK5, NRN1, MCAM, OSTN, FBN1, KLF11, CD207, MPZL2, MTUS1, BHLHE40, SH3RF2, FRZB, FYB2, WNT11, KCNIP2, MYADM, TRIM55, PDE3A, JUN, IL2RA, SSX2IP, CCDC3, JCHAIN, SCN7A, PLA2G5, CLDN15, METTL24, GALNT13, SMOC2, KCNN3, TNMD, TBX18, ITGB4, FZD3, CGNL1, SFRP4, KRT8, GDF10, MN1, ABCA6, PLA2G2A, JUNB, PPL, ADAMTSL1, TPPP3, SAMD12, STK17B, NMNAT2, NAPEPLD, CD55, ANKS1B, ELAPOR2, BMP3, IGSF10, HOXA2, REV3L, TLR5, PTGES, HSD17B6, TPT1, PELI1, MMD, DHCR7, HSPH1, PNP, ECHDC3, HBA2, CLIC6, TBX20, RGS16, ANO3, GPC6, CASP12, PPIP5K1, PKNOX2, TBX15, KLK11, PCDHB5, CXADR, MYC, HOXA5, HOXA9, CXCR1, EDIL3, GPM6A, PRR16, SIM1, FST, ADRA1A, DMRT3, HOXA6, CYP4B1, EMP1, DISP1, CTSE, PDK4, SLC11A1, AZGP1, MCOLN3, SFRP2, CYP3A5, PON3, DGAT2, MEIS2, GAS6, LRRC1, SCN3A, DUSP1, MSLN, CYP26B1, LAMB1, MYRF, IL18, TMOD1, C16orf89, IL33R, CXCL8, FAT1, NFIL3, GATA6, CHI3L2, FOSB, PLOD2, OSR1, NABP1, ADGRE5, HGF, SIX1, PTGS2, NPY1R, PDPN, UGDH, RSPO1, LDLR, PPP1R15B, ARID5A, CA1, PXDNL, FGD6, CLIC5, ITGB3, TMEM144, ABCA10, CDCA7L, C1orf198, CYTIP, PDE4D, FOXP2, GUCY1A1, SERPINE1, IL1R1, BICC1, ZNF154, CRABP2, MSR1, PLAAT4, ARL4D, TFF3, ARNT2, FHIP1A, FIBIN, DNAJB1, POF1B, CD28, CPA4, IL6, CEMIP2, UPK1B, CDH3, SLC31A2, C14orf39, ZFP36, SYT4, ERBB4, MGAM, ZNF483, GXYLT2, NR4A1, HOXC9, SEMA3E, MNDA, KCNT2, FMO2, OLFML3, CD83, PROX1, EPB42, SKAP2, SCIN, ADAMTSL4, MFAP5, TRPS1, SLC1A3, ST6GAL1, OSR2, LMO4, ACSF2, CD44, ABCB11, TIMD4, PDE1B, UCP1, NR4A3, BTN3A2, CP, SULF1, PTGER3, NECAB1, PLXDC1, PNMA2, RGS2, PTPRD, CDH12, CH25H, TMOD2, MMP24, CD248, PAX3, SLC4A4, ABCD2, UGT3A2, GPR183, DBX2, DUSP14, CCL21, BCHE, LY6E, UCP2, PLCXD3, ANOS1, FGL2, POSTN, RBP1, ZNF415, HSD17B13, MCTP2, TRDN, PCDH9, TBX5, DCLK1, PKD1L3, FBLN1, APLNR, C7, SAMD4A, CHRM2, FOS, SLC39A8, S100A12, ANK2, CYSLTR2, PGM5, IL33, DKK2, COL4A4, PLAT, TNN, TUBB2A, PTPRS, CLMN, SATB2, NCAM2, KRT19, GLYATL2, C3, VIPR2, RHOJ, KLF4, AREG, EGR3, SLC6A15, KLF10, FCGR3B, NFKBIZ, SMPD3, ANGPTL5, QSOX1, COL4A1, BTNL9, BGN, PTPRZ1, FAP, LMNA, DNM1, ATP1B2, DOK6, CKMT2, EPCIP, SERPINE2, KRT7, TSC22D2, PLK3, HOXC8, CDH19, CYP4X1, CD96, GNA14, PPP1R1B, S100A4, COLGALT2, CFI, PDE1A, AQP1, GATM, ZFHX4, PLD1, CSF3R, FABP3, SLC40A1, SGK2, HBD, PDZRN4, ZNF382, ITPR1, SELE, PTX3, EZR, NTNG1, AGTR1, ADGRG6, RASGRP1, GLA, CPNE5, C6, PTGER2, BCKDHB, CACNA2D3, COL1A1, ENPP2, RERGL, CD200, ALPL, MACC1, MAPK10, DMRT2, GRID2, TENM1, MAOB, HBB, MUC16, KCNK2, BAMBI, ANTXR2, TREM1, LONRF1, PLLP, ITGBL1, KCNK17, VCAN, CATSPERB, GPSM2, CSRNP1, NPY5R, ST8SIA4, SOX6, PKP2, ART4, EMP3, KANK4, ACKR3, C1QTNF7, KLF6, LIMCH1, LAPTM4B, PLTP, TTLL7, PTGS1, LRP1B, TRIB1, PTN, PARD6B, STARD5, FGF1, DAPK1

Column: jciinsight-4-124859-s078.xlsx-Con_v_Case_EAT-Gene_Symbol
Caption: Supplemental Table 1
Genes (85): OR4C13, OR4K13, FMO1, CSN1S1, OR4S1, AREG, OR4N4, NR4A3, TRIM64, OR4M1, CXCR1, CTSK, TRIM49B, OR5M10, OR8B2, OR5H1, EGR1, ERAP2, OR6C3, HAS2, OR5D16, S100A8, RGS2, OR52A5, OR6N2, MT-ND6, OR1S1, UGT2B15, SELL, OR52E1, JUN, CCN1, CRISP3, ADAMTS1, ATF3, NTS, MYOC, OR11H12, OR6C75, OR4K5, KRTAP21-1, OR4K1, OR2J3, IFIT1B, UGT2B10, VEGFD, CD69, OR14J1, ZNF98, OR8H1, OR8K5, DEFB109B, NR4A1, OR14L1, OR51L1, FOSB, OR4M2, DEFB128, OR8K3, PTGS2, EGR2, DEFB125, RGS1, PTPN20, SOCS3, OR4A47, RAD51AP1, OR4K14, OR4C16, CXCL8, SFRP2, TMEM212, OR5K3, NR4A2, PSG1, OR9A2, JUNB, CXCL2, OR4K2, SLCO1B3, OR2L8, FOS, TPTE2, OR6C76, GAGE10

Column: jciinsight-4-124859-s078.xlsx-Con_v_Case_SAT-Gene_Symbol
Caption: Supplemental Table 1
Genes (99): SPX, FRMD4B, CCL2, PLK3, LDLR, HSPB7, TNFAIP6, ITGA11, MT-ND2, PTCHD3, SLC20A1, PCLO, EGR2, GFPT2, NR4A1, MMP19, SOCS3, OR11H12, ADGRD1, GPRC5A, DEFB109B, RFX2, NFATC2, GALNT12, CXCL9, CXCL2, UGCG, ACTG2, EMP3, OR4C13, SAA1, DNM1, CXCL10, BHLHE40, DDX21, HAS2, PER2, DEFB132, RNF122, HPGDS, MAMDC2, SELE, TPPP3, PTGIS, MIDN, EEF1A1, ANK2, CREB5, FBN1, TGFB2, SPRY4, GPSM2, EYS, IL7R, CA12, CILP, TGFBI, PLA2G2A, LRRFIP1, EGR3, WEE1, CD248, AHNAK2, UGT2B15, FABP3, FAP, IL6, RASGEF1B, ICAM1, ANKRD30A, SGMS2, OCLN, DPP4, PSD3, SERPINE1, RND3, ATF3, IER3, BDKRB1, OR4M1, PTGFRN, CXCR2, UST, DCLK1, B3GNT5, LMNA, LBP, PAMR1, ECHDC1, ERAP2, ADAMTS1, CA1, MMP2, VCAN, TRIB1, GYPA, CDON, ZBTB21, SMAD7
